Gene lists read by software from the paper's tables and supplementary files (Rummagene). Names were converted to human gene symbols, whatever the organism studied; row order is not kept.

Genes (6): ALDH1A1, CCN2, CD44, GAPDH, PROM1, SOX2
Column: 41419_2019_1838_MOESM1_ESM.docx-1-Target_human
Caption: non-tumor oral epithelial cells. According to our immunohistochemical scoring regime, as listed in Table **S5**  Supplementary Tables

Paper: PMC6689034
